Gene lists read by software from the paper's tables and supplementary files (Rummagene). Names were converted to human gene symbols, whatever the organism studied; row order is not kept.

Genes (9): KBTBD13 KLHDC8B KLHL1 KLHL10 KLHL20 KLHL3 KLHL6 KLHL7 KLHL9
Column: 2044-5040-4-11.nxml--Gene
Caption: in muscle diseases is currently skyrocketing due to the use of next-generation sequencing approaches [1**2**]  Kelch family proteins in human diseasesNeuromuscular diseasesKLHL1KLHL9KLHL16 (GAN)KLHL40 (KBTBD5)KLHL41 (KBTBD10)KBTBD13CancerKLHL6KLHL19 (KEAP1)KLHL20KLHL37 (ENC1)KLHDC8BOther Inherited DiseasesKLHL3KLHL7KLHL10

Paper: PMC4067060
